Paper: PMC7896090
Source: Rummagene, which extracts columns of genes from supplementary tables. Genes are given as human symbols even where the study used another organism, and not in the table's order.

Column: 41525_2021_180_MOESM2_ESM.xlsx-工作表1-Unnamed_4
Caption: The average age at recruitment of the probands with IRD from 3**1**  Supplementary Data 1
Genes (55): ABCA4 ALMS1 BEST1 CACNA1F CDHR1 CEP290 CHM CNGB1 CRB1 CYP4V2 DRAM2 ELOVL4 EYS GNAT1 GRK1 GUCA1B GUCY2D HK1 IFT140 IFT81 IMPG1 IMPG2 KCNV2 LRP5 MERTK MYO7A NMNAT1 NPHP1 PCDH15 PDE6B POC1B PROM1 PRPF3 PRPF31 PRPF6 PRPF8 PRPH2 RCBTB1 RDH12 RHO RIMS1 RLBP1 RP1 RP1L1 RP2 RPE65 RPGR RPGRIP1 RS1 SNRNP200 TIMP3 TTLL5 TULP1 USH1C USH2A
